Paper: PMC8427135
Gene lists read by software from the paper's tables and supplementary files (Rummagene). Names were converted to human gene symbols, whatever the organism studied; row order is not kept.

Column: BAB-69-1696.nxml--Gene_ID
Genes (11): AEBP2, VN1R1, HS3ST3A1, TMOD2, TSPAN33, ABLIM1, CMC1, JPH4, PRKAR2B, NR3C1, DIDO1
